Paper: PMC4389883
Source: Rummagene, which extracts columns of genes from supplementary tables. Genes are given as human symbols even where the study used another organism, and not in the table's order.

Column: 40340_2013_Article_7.nxml--Neuro-protective_factors
Caption: A wide range of neuro-protective factors, including BDNF, GDNF, EPO and NGF (Table **3**)  Neuro-protective factors used in the treatment of strokeBDNFGDNFEPOEPO + hCGEPO + EGFFGF2FGF2 + platelet-poor plasma (PPP) + platelet lysate (PLT)TGF-alphaG-CSFNGF
Genes (6): BDNF, EPO, FGF2, GDNF, NGF, TGFA
